Paper: PMC12361507 (part 3 of 3)
Gene lists read by software from the paper's tables and supplementary files (Rummagene). Names were converted to human gene symbols, whatever the organism studied; row order is not kept.

Column: 41698_2025_1088_MOESM11_ESM.xlsx-BLCA-GENE_NAME
Genes (29): AKAP12 AXL BMPR2 CADM3 CDKN1A CRTC1 DMD DNM2 ERBB3 FLI1 HUWE1 JUND KDM6A KLF5 MED12 MYH9 NDST4 NFE2L2 NINL PHLDA3 PIK3R2 PIN1 PPARG PTPRK SCUBE2 SMARCA4 SMCHD1 SPAG9 ZNF521

Column: 41698_2025_1088_MOESM11_ESM.xlsx-CSCC-GENE_NAME
Genes (31): ADAMTS9 AFF1 AFF3 AHNAK APOB ARID5B ASXL2 BCL11A CDH10 CHD3 CIC CNBD1 COL5A1 CST6 CUX1 DCC DDX3X DSG3 EPHA2 FOXO3 KMT2D L3MBTL4 LRP1B MACF1 MYH9 NCOR2 NIPBL PLCG1 PREX2 TGIF1 TPR

Column: 41698_2025_1088_MOESM11_ESM.xlsx-EAC-GENE_NAME
Genes (11): CSMD1 DMBT1 FBLN1 FZR1 MST1R MUC1 MUC16 NFE2L2 SAFB SH3GL1 ZNF217

Column: 41698_2025_1088_MOESM11_ESM.xlsx-HNSCC-GENE_NAME
Genes (23): AMH BTG3 CD70 CDKN2A CHD1 CREB3L3 CSF1 CYLD DNMT1 FABP3 FGFR3 FOXG1 GADD45B MGA MLLT1 PAFAH1B1 PHOX2A PLA2G7 RANBP2 SMARCA4 STK11 TP53 ZNF750

Column: 41698_2025_1088_MOESM11_ESM.xlsx-HCC-GENE_NAME
Genes (10): ARID2 CTNNB1 DCC EEF1A1 EPCAM FOXG1 KANK1 KEAP1 NFE2L2 TP53

Column: 41698_2025_1088_MOESM11_ESM.xlsx-LUAD-GENE_NAME
Genes (37): ABCG2 ADAMTS9 AMER1 ARHGAP35 ARNT BUB1B CAMTA1 CBX5 CYSLTR2 EGFR ELF4 EPAS1 EPHB3 ESPL1 FAT1 HIVEP3 IDH2 IRAG2 KEAP1 KMT2A MDM2 MGA NACA NFATC2 NFE2L2 NOTCH2 NR4A1 PIM2 PRPF40B ROCK1 ROS1 SMARCA1 SMARCA4 STK11 TFCP2 TRIM3 YY1AP1

Column: 41698_2025_1088_MOESM11_ESM.xlsx-LUSC-GENE_NAME
Genes (25): ADAMTS18 ARID5B AXIN2 BRD7 CHL1 CST6 DIDO1 EDNRB ELN IKZF2 KEAP1 KLF5 KRAS MB21D2 NFE2L2 NIN NOL7 NUP133 PMS1 PRDM16 TAF1 TBX5 TP53 TRIM27 TRRAP

Column: 41698_2025_1088_MOESM11_ESM.xlsx-UCEC-GENE_NAME
Genes (109): ABI2 ACSL6 ACVR1C ACVR2A ADAM28 ADPRH AKAP12 AKT2 ANAPC1 ANGPTL4 ANXA1 ARID1A AXIN1 AZGP1 BIRC5 BMP5 BMPR2 CACNA1A CASP8 CCND3 CCNE1 CD274 CDK12 CDK2 CDK5R2 CEBPA CFLAR CHD4 CIP2A CNDP2 CREB1 CSF3 CTCF CXCL14 CXCL3 CYB5R2 DAB2 DLC1 DNAJA3 DND1 DPP4 ECRG4 EGR3 EMP2 EPB41L3 ERBB4 ESPL1 EXTL3 FKBP9 FLI1 FOXM1 FXN GALNT10 GGNBP2 GPHN GSK3B HPGD IGFBP4 IQGAP2 ITGAV JAK3 KANSL1 KIF1A KMT2B KRAS KRT222 LDHB LSAMP LSM14A MAL MCPH1 MERTK MOS MUC16 NCOA3 NIPBL NTHL1 NUMB PCM1 PDCD5 PHOX2B PLA2G7 POLQ PPP2R1A PRKAA1 PTEN PTPN2 RAB18 RASSF8 RIOX2 RND3 RPL22 SERTAD3 SQSTM1 STUB1 SYT13 TNS4 TOM1L2 TP53 TRAF7 TRIM31 TRIO TSG101 TYMS VEGFA XRCC5 YWHAE ZNF382 ZNF703
